Paper: PMC11161746 (part 1 of 4)
Gene lists read by software from the paper's tables and supplementary files (Rummagene). Names were converted to human gene symbols, whatever the organism studied; row order is not kept.

Column: pnas.2315363121.sapp.pdf-11-Gene
Genes (7): GATA3 RORC EEF1A1 IL2RA SMAD2 SATB1 SMAD4

Column: pnas.2315363121.sd01.xlsx-24h-gene
Genes (517): POLN DBN1 MYO1G GOLGA8B ZNF594 H4C9 C22orf39 MC1R SHLD1 GDF11 TNS3 R3HDM1 TOX2 TSC22D3 POLG ZCCHC7 HMGCL GGCX HIVEP3 ARHGAP31 PYGM UEVLD CLDN11 METTL1 TIMP1 MGAT4B MYL5 MBD5 MYO1E MPDU1 IFNG ITFG1 ADAP1 UBFD1 CD9 GGH GPHRB ZNF14 CTSK TAMALIN SERPINE2 POU2F2 GPR155 ETV4 EGR4 ZNF652 RIBC1 TFIP11 DIPK1A ZNF446 MAGEF1 EVI2B PREP ALDH8A1 DNAJB1 QNG1 TNFRSF10D SLC16A1 MSRA AK1 DERA FTL SLC12A2 MT2A C9orf43 NEU1 OMA1 TTC14 STRIP2 VIPR2 TNF ERGIC2 CNIH2 GATAD1 DDI2 GPR18 GCK DHFR2 CCNI DNLZ OSBPL7 CEMIP2 TUBB2A CMTM8 PAQR6 EPHX1 RNF130 MTMR3 NPL DLG3 DERL3 LPL TAMM41 LRRN3 ZNF211 EEFSEC S1PR2 ATOSB IL9R ITM2A SPNS2 CRTC1 CROT TP53I11 RASL11A ANK1 COL6A1 H2AJ C6orf52 USP5 ATPAF2 GSDME ATP11C CAMTA1 PTPRJ UGDH THOC6 LSM11 CKS1B GJB2 ABCC5 SLC2A6 CHST14 SETD7 PDGFA CACTIN CHCHD7 APOBEC3D GNAQ CHCHD5 RRP8 CD72 PHETA2 ASTL TMEM234 TRAF1 EHBP1L1 RIBC2 TXNIP PNP RAB23 GFI1 PPP3CB RSKR ENO3 SLC66A1 ENOX2 ISG15 BTBD9 GADD45A HMGCS1 AMIGO1 FAM43A CLDND1 UBE2T RTL10 GLMP LMF1 ETAA1 VPS11 DNPH1 PARN TNFRSF1A FBXO44 DUSP1 CERKL PNPLA2 MINPP1 TMEM41B LEAP2 DNAJC4 MPND RSRP1 IGFBP4 PIWIL4 SNX10 HAUS8 WSB2 R3HCC1 ERV3-1 ARL6IP1 TMEM68 COMMD10 OAT SF3B3 TRMO EHMT2 TRIQK ZNF789 MCRIP1 ARL13B IER2 MAP1LC3B CNTLN CNNM4 CKAP4 FASN TMSB10 EXOC4 CDR2L SIPA1L2 CXCR5 VAMP1 SPATS2 FUT8 PTGER4 TAF9 CHST3 NSRP1 EFR3B PHTF1 GCNT1 TOB1 GPR180 GSTZ1 THEM5 AAAS RAB43 NUDT16L1 TNFSF11 TMC8 CHN1 C20orf96 HSPA2 RBPJ TRAPPC6A PLIN2 DGAT1 NLGN2 PSTPIP1 CRIPT TSPYL5 ITGA1 QRSL1 TTC19 MROH6 HES6 PET117 GALE GART IRF8 TMEM129 TTLL3 ARG2 GHDC NAPSA GPR19 AOC2 ZNF12 ADRA1B TIPE3 ZNF416 FAR2 IER5L ATXN7L2 MED23 ZNF530 ABL2 TNFRSF4 RCSD1 PTP4A3 PRSS23 ECI1 ABAT KCNAB3 UBE2D1 ANKHD1-EIF4EBP3 PIGO SERPINI1 PNRC1 SMC1A MOB2 GOLGA8A TAF8 CWF19L1 PDE7A SLC67A2 CREBL2 SLC39A11 AK3 TOX FAIM IL3 VKORC1 VSIR CCDC91 CD1C AOC3 ZNF296 ARL4D IRF7 KDM3A LRRC20 LIMK1 FBXO10 TMEM198 KCNN4 ZNF654 IL2RA MAPRE3 TMX4 ZNF117 LRRN2 RTKN LFNG CIDEB RAB13 ALDH5A1 ZNF438 RGS3 C1QTNF6 FAF2 ZSCAN5A STXBP5 ZNF853 LRRC45 TMEM175 EIF4A3 GLT1D1 SGMS1 RCN1 QPCT FUOM FSCN1 INTS3 MARCKSL1 GNB1L LRRCC1 TUBB4B FAM162A DLG4 CARMIL3 USPL1 TMEM170B BZW2 ATAD5 ZMAT1 SYNJ1 YEATS4 NUDT9 MSMP CSF3R CFAP418 PRDM2 PRF1 RORC CD83 MGA FOS ABHD5 NTMT1 JDP2 TNFSF14 H1-10 NEK6 ARSA HPRT1 BMPR2 ZMYND10 PAICS CD151 GABPB2 UBE2S TBX19 PIBF1 THG1L LIF FAM53C EIF4G3 CKS2 BRCA1 ITPRIPL2 ZNF425 GABPB1 CBX4 CRTAP MYLIP CITED2 DYNLL2 RAD54L KCNQ5 KPNA5 TSPYL2 ERP27 VDR SERTAD1 SYP PAGR1 CMTM4 SIT1 DEMA1 NDUFA2 TIAM2 C3orf18 CNKSR3 TMPRSS6 MYO1A UCP2 HVCN1 PDE9A PRKCB SOCS3 CAPG PHACTR2 ZNF775 PIGU RHOB G0S2 COMMD1 CDC73 ANXA1 SNAI1 GNPTG STARD5 MAP3K10 PRIM1 HLA-F ENTREP3 RNASEH2C INTS8 GINS1 PPIP5K1 INSL3 KIF1C PDCD1 NUDT12 WDR47 RAC3 CPXM1 RYBP TIGD5 HEXIM1 IL24 GALM MTA3 NKG7 ZNF165 UBAC1 CSF2 MTRF1L IL21R CD68 SLA ALDOC NXF1 LYPD3 UQCC2 GPHRA SAT1 KCNH4 AGRN CETN3 MND1 APOOL RAD51D RBM23 AGBL3 CENPE PYURF STK17A TESC SMG9 MAML2 CARD11 BBIP1 THBS1 SRSF5 SLC29A2 ZSWIM3 BABAM2 MAP7 COPG2 INPP5A TFRC CSGALNACT2 CCL5 RABGGTB KLF12 H1-0 MCTS2 INCA1 IQGAP3 SLC17A9 VMA22 TSG101 SLC25A43 ANKRD49 BCL2L12 CDIN1 MED24 SAFB2 ACBD4 CREB3L2 TBC1D5 S1PR1 MYEF2 YBX3 ITFG2 SERPINB6 B4GALT2 OVGP1 COL6A2 CENPK SPR DNAJB5 HMBS BTBD19 SMTN ZNF225 NR4A3 RCCD1 C3orf62 TXNRD3 SLA2 SARS2 MTFMT CENPH

Column: pnas.2315363121.sd01.xlsx-48h-gene
Genes (1825): PPP3CB PHF13 KDM7A OVCA2 ARHGAP31 MEOX1 ENO2 RCCD1 CPM AAAS MAP4K5 TMCO1 ANAPC2 PNMA1 CLN8 OAS2 SLC44A2 CLIC4 VSIG10L FANCD2 TAF9 DTX3L CABLES2 GRSF1 ZKSCAN5 ERV3-1 PSMD2 ADAP1 CCDC183 ID3 NQO1 ZNF395 ABRAXAS1 CD160 CDC73 TRIM73 OBSCN LRP8 DPY19L1 EPB41 HLA-E PIGK CARMIL1 ATP6V0B SH3TC1 RNFT1 TNFSF8 CARD9 IL10RA UBALD2 ZNF239 FUNDC2 CCDC71L HAPSTR1 INVS MED29 RRP15 SCRN2 CEP43 HEG1 DDX24 C3 CDNF BAK1 CD151 ISY1 CRTAP EMILIN1 NDUFA12 TRERF1 SKAP2 CCR4 NHS CLPP AAMP GSTM3 WDR26 SNRNP27 CA14 ZFAND5 CFLAR MND1 TEX14 NFU1 CTSZ RAB6A CHTF18 BCL2L11 SYNE1 P4HA2 CACHD1 PRADC1 AKAP17A ARL6 CENPE LSM14A RBBP5 FKBPL DUSP23 FDX2 MRPL39 IL16 MSANTD4 GLT1D1 ACOX1 CPNE7 CASP10 CMPK2 PFKP SLC35F3 ABHD17C CAPN2 BCL2L1 HPCAL1 FBXL12 PCBD2 TST PFAS RMDN3 H2AC11 GPATCH3 TUBB3 TBC1D16 POC1B RAB33A TRAPPC4 BDH2 DHX32 IPO4 DCAF15 ABTB3 MEX3B PINK1 DOCK1 TMEM267 ADCY3 DXO EXOSC8 P4HTM DPY19L3 HACD4 SLC25A51 NCF1 NMB LAMP1 KLHDC10 GTF3C2 RFTN1 MAML2 REEP3 CFL1 PAQR4 IFT57 PEX3 ERGIC2 SMURF1 ISG20 C1GALT1C1 GBP5 ATP2B4 KIF7 SPG11 H4C9 CPD PLIN2 TOP1 LRRC20 TNK2 PFKFB4 H2BC11 CHRNA5 LDLRAD4 PIP4K2C DTD1 WEE1 TSPYL2 THOC6 DNAJC17 SPATC1L TUBB2A ITPR2 MRPS33 CKAP4 RAB32 LRRC57 CELSR2 NNAT BCAS2 COX8A COL6A3 PRKCB P2RY1 GCLM DNAJC15 FTL DNAJB1 PIGH CROT LSM11 TSPAN31 METRNL GPT2 SCARB1 FHOD1 TMEM80 RPS6KC1 LSG1 KCTD13 DPH2 SLC39A6 NOA1 NUP205 CAMK2D GBP4 GPR18 ATG9B SDF4 STAU2 TATDN1 ZNF844 BOD1 SDHA IGFBP5 GNPDA1 CCR6 INCA1 KCNJ14 BBIP1 NFIC AHNAK KCNQ1 ATP6V1B2 SYNE3 WDR47 BSG PTGS2 ACOT13 SNIP1 APOBEC3D ZNF461 PPP1R18 TAP1 ATP6V0C GNB4 OXNAD1 DUSP2 CD79B ANKHD1-EIF4EBP3 TFAM PTMS CHCHD5 WHR1 AK4 BRD2 IFIH1 C9orf78 DOCK8 GCDH UQCC3 ASB6 TMEM135 DHX8 GBP2 SSTR3 MCOLN2 CXCL13 FAH GSTM2 PACS1 MKNK2 TRIM34 THAP5 TMBIM4 PCGF2 TLCD3A JSRP1 E2F5 GK ACTN1 ZNF708 N4BP2L2 UNC119 ACOT1 RHPN1 TADA2B AMMECR1L NFE2L3 RWDD3 MTX2 MAP7 CIAO2B BLOC1S2 SERPINB6 CENPO BLVRA RIPK3 RAB43 GBGT1 KEAP1 ZNF692 APBB1 CTSS TNFRSF12A PM20D2 EFHC1 MCRS1 MBD1 NIBAN2 ASXL2 FAM53C POLE4 SEPTIN9 CCS RORC CD7 CTDSPL TMEM65 RAB33B BSPRY ARID3C RAD52 ADD2 TOB2 CEMIP2 P4HA1 CERT1 SEC31B ZNF574 SQOR ELP4 PBDC1 TUBA1C SAP18 YIPF2 CLK2 SLFN5 EXO5 UQCC2 COMMD5 ANXA3 ZNF609 USPL1 FECH RNF135 C11orf58 LIF CEP76 TOR1B IFNG SFT2D2 SOCS3 PLEKHF1 GIMAP1-GIMAP5 EBP LRATD2 DCUN1D3 UEVLD ERMAP CARMIL2 NOC4L FITM2 DOCK11 CPT1A LYPLAL1 CNTLN CCDC97 FOXP3 PPP1R16B EPS15 CXorf65 GPR15 GSTZ1 WDR83OS GAMT SNAPIN BAIAP2 BMPR2 PLAGL1 ARL6IP1 PET117 ZNF260 PTTG1 COQ8A DCAF5 CMC1 DUSP5 APOL1 VMA22 TIMM29 CPNE3 NUDT16 FUOM FARSB RPS6KB1 GCC1 LMAN2 MYO1E UBAC1 FOSL1 ABCD1 RND1 POLE3 HSPBP1 USP34 SNX30 YBX3 BPGM ZNF416 PSPN ACTMAP FADS3 ACSL3 AS3MT CNIH2 ACADS PLTP FBXL16 TERF2IP CYP2U1 ENG PRKCH IQGAP2 GFUS PRDM2 YJEFN3 ABCE1 PKN3 H1-0 ATG101 NPTN SPRED2 MT1X GBE1 COL7A1 SLA2 TNFRSF4 LIMS2 CCL22 CRIPT PRICKLE3 PDE7A HBEGF ALOX5AP NOP9 MAGOHB MAP1S HVCN1 NSMCE3 CSRP2 TLE5 TBX19 FOXO3 INTS1 MEPCE POLR2A CINP STAT5B NOL6 COL6A1 PAICS SH3BP5L PTPN14 H2AZ1 RASSF2 CDK11B INTS15 ADARB2 IL2RA IQCJ-SCHIP1 TMEM68 MOB2 ZNF551 LYL1 ROBO3 DIXDC1 UBE2A DBR1 HECTD3 SHKBP1 ZPBP2 NKG7 PSMB8 PARN KRI1 GALNT1 ZNF761 C2CD2 MVP CREBBP BTN3A1 LPCAT4 NPDC1 TPMT ETV4 FADS2 PGM1 DGAT1 BMP2K DARS2 ANKS6 NKAPL LIX1L SH2D1A GABARAPL2 RBM27 CSF2 ETAA1 SKAP1 ZFAND1 GFI1 HSPA2 HPRT1 CALM1 SH3PXD2A DST SLC52A2 CD68 HDAC7 H3C15 MARCKSL1 YKT6 ZNF593 SNX14 TRMT112 MFSD6 ERLIN1 NXF1 PRNP PCBD1 KIT AUH SCCPDH GBP3 NTPCR LCK SP140L RCAN3 ATG2A MRPS10 STEEP1 RTKN RRP8 ELOF1 H1-2 CD9 ELOA MBNL2 TIPE3 SARDH PLEKHO2 TRIAP1 SETD7 SENP5 ZGPAT AOC3 MYO19 SYTL1 LRRC45 IGFBP4 NBL1 LSP1 SARM1 SORD PTER HAUS4 CST3 ZNFX1 BIN1 AHI1 SPON1 RABL3 ARL3 OVGP1 RASGRP1 IFIT3 RHBDL1 CDKN2D GAREM2 NIPSNAP1 CLCN2 POMT1 SIL1 AMOTL1 SV2A RASGRP4 CLP1 CEP170B UBFD1 RBIS FAHD2B TAGLN3 VDR UBXN2A MYADM LYPD3 IL15RA ARMC5 DHX37 SPHK1 TXNDC9 APOOL EAF1 IRF5 GCSH MT-ND3 ZNF597 COQ10A C1QTNF6 DOCK7 RAMAC UBE2T GPRIN3 SASS6 DUSP1 INTS2 PIGU AARSD1 SERTAD1 KIAA2013 BOP1 FAM3A DTWD1 SMC1A POLR2L BHLHE40 PLEKHH3 STAP1 SAFB2 ZNF684 CNKSR3 GINS1 PSAP ANKIB1 MPI BCL7C PPM1D EDARADD RCE1 TMUB1 LMBR1L SIK3 FLI1 OSTC COMMD10 SNRPA1 PLAAT3 LONP2 NKD2 SOD2 BRI3BP C16orf54 CD164 CCDC134 MRPS31 RMDN1 HMG20A CD72 CD58 NLRC3 UNK ABAT POLR2C AGPAT2 PARP14 H2BC5 GAR1 LIPE CCDC34 GGCT CD1C FBXW5 FAM89A TMEM70 TGIF1 HIPK1 RPL6 UBE2J1 GPHRA ACADM CDCA2 RPS6KB2 CEP63 POLR1C LRRCC1 TNFRSF18 PTRHD1 FH WDR4 RBM19 GCK TSLIG2 BMF LAS1L SPSB1 TNS3 PRUNE1 MXI1 CYB5R2 PIM2 FAU H3-3B CTSH TEX10 TOE1 H2AJ RAP2A VILL KPNA1 LIMK1 IL18R1 PRDX2 AIF1 BTD CERKL TIAM2 JMJD8 LBHD1 OXLD1 TWSG1 NT5DC1 DDHD1 CKS2 DEMA1 LRPAP1 CBX4 CMTM8 POLR2G PCBP3 UTP25 ZNF789 MELK MAP3K8 ZNF365 SLC66A2 SLC16A3 IL3RA SF3B5 TNFRSF10A HACD2 RIGI PDE7B ADTRP SERHL2 SLC10A3 TCAP TNFSF12 RABGEF1 PRIM1 LLGL1 HFE COPS8 TRA2A LRRC34 GADD45G ACAP1 BABAM2 TMEM208 PPID IL11RA PLCB2 PMM2 CITED2 KCNQ5 NCK2 LTBP3 SLC6A8 IQSEC1 CTSL ZNF420 RTN3 SREBF2 NEIL3 NOC2L GPR155 KCNH4 DDX47 CALCOCO2 EPS8L2 XRCC4 B4GALT2 PDE4DIP ZIK1 TOX DIPK1A RDH14 SPNS1 SIRPG FUT8 FAM174C NOL4L PRR5L RBM3 SGO1 KLHL21 POLR2F ANKRD49 CD83 SCMH1 DHRS3 HSD17B10 ANO7 DEDD2 RAC3 MTMR3 DCTN3 PIP4K2B ADCY7 HIKESHI STPG4 PRRT3 MTRF1L NUDT16L1 HIVEP3 NUCKS1 BLZF1 CRIP1 SMG8 CFAP36 GDAP2 VCPIP1 NDUFAF7 VKORC1 CRIP2 ZSWIM6 DYNLL2 TNFSF11 ZNF266 SIVA1 RHEB UBA3 ATP6V0A1 IGFBP2 RNF181 LDHA MIDN ASAH1 GNL2 NEU1 VPS11 KLHL26 BET1 TP53I11 SMIM11 ANAPC16 HSPB1 POLQ PNO1 TRIM9 HAGHL ZPR1 PRRX2 HPS3 SORBS3 PCNA TCAIM EIF4A3 TBCC YES1 BTG1 RYBP RHBDD2 MED26 TFB2M MROH6 MAN1A1 EBPL DAPP1 ANKZF1 ACOT2 SH2D3C GET3 CD80 KPNA4 NDUFA3 CRTC1 NEK2 TARBP1 SHFL ZNF768 GPD1 GPN1 DMPK SERPINI1 PIF1 SNTA1 SPATS2 OAZ1 UTP4 CD247 SIKE1 TMED9 POMC KLF12 ALDH8A1 BMERB1 DYNC1LI2 MYORG FBXO41 ORMDL3 SUSD3 HMGN3 ENOX2 PAK4 DUSP6 PNP CCDC71 PHF14 SMTN TRUB2 SPATA4 LMF2 CHMP4A SPNS2 GRAP NT5E BACE1 ANKLE1 RSBN1 SARS2 EGLN1 ZFP1 CTPS2 FAM20C TMEM175 SMPD1 ALKBH3 SMIM10 LARP1B ZNF45 NARS2 DIPK1B ZNF530 RRP9 RO60 PMPCA ATP11C ICAM3 RREB1 RPL22L1 HMBS RIC8B TMEM198 IFT27 GADD45B LPCAT2 MAL SNAI1 GALE CILK1 ETS1 C6orf52 GUK1 SNX18 PARP16 TMEM150A NICN1 EXOC7 GCA OAT FHL2 AIG1 UBASH3B IGHMBP2 MYOF ITPRIPL2 KLHL15 ABCB1 BMPR1A RTKN2 SP4 SGPP2 UBE3B SBNO2 MTHFD1 TTC39C LMTK2 FGFBP2 AGAP2 FRMD4A FAM32A RNASEH2C RNF13 SNX10 SIT1 SLC25A40 RSF1 POR WDR74 WWOX DHTKD1 DERA MPST PCYT2 ZC3H12A NSRP1 SAP30BP TKFC SKP1 TMEM170B CFAP97 CH25H ARC MPPE1 ADARB1 ENO3 PSMB3 MED25 MED24 FBXL22 HSD17B11 MAD1L1 ROGDI BEND5 SYTL3 STXBP5 GPHRB C1orf216 CMTM3 CRTAM DDX49 CCDC57 MYEF2 RALGAPA2 ZFYVE1 ANO9 STX5 SH2D3A CBR3 PCTP AP3S2 TSPOAP1 ABI3 SEPHS2 AP4S1 ISG15 TMEM158 MGST2 TCAF2 RNF26 ELOB GALM TBC1D10C IL4I1 SPRTN SLC25A12 PRSS23 TRAF3IP2 BSDC1 HSF2BP TRAPPC6A TAMALIN JPT1 XCL1 PYCARD TPD52 GALNT18 RHBDD3 C1orf52 YWHAQ GRINA IL12RB2 CA9 RDH5 USP13 SLC2A6 ITPKC CLPTM1 HUWE1 PHLDA1 RSRP1 TAC1 BID S100A4 ABCB10 PON2 SLC27A2 RBM23 SUCO LYRM2 KCTD15 ZNF614 RSRC1 TUSC2 LY75 LINGO4 PRR5 VRK1 NAAA MED23 NBPF1 ZNF211 RGS6 KHK MCL1 CTSV TMEM183A CXCR5 MACROH2A2 OTULINL PAWR ANKRD13B C11orf96 TUT1 GNPTG ALAS1 TRIM38 ZNF460 HLTF CHEK2 TWNK GLB1L2 MB APOL6 LTB ITPR3 JAG2 RIBC1 DGCR6L EIF2AK4 ATP6V0D1 SPRY4 NFE2L2 MGAT2 PIGO PPP1R35 ZNF329 CACTIN POLR1E FMOD ARL4D CD37 HAPLN3 ETV6 DOLK SETD1B EEF1AKMT1 COL9A2 RAD54L C3AR1 RAB7A DDIT3 SPPL3 H2BC15 SPATA2 ST3GAL2 RASGRF2 CCL5 CDIPT AARS1 SLC29A2 ITFG2 MISO1 VPREB3 SLC9B2 DENND1C HELZ NFATC2IP NDUFB4 SUPT20H TNFSF9 SFI1 UBE2S KLF5 BLVRB KCNAB2 SORL1 EIF4G3 LRWD1 RGS3 RRP12 SLC4A11 MMS19 FTH1 SPRED3 AACS H3C14 PRPF38A RBM33 ESYT1 TTC24 YY1AP1 CAVIN3 INF2 TAMM41 CHM IER5 MYBL1 TTC19 VPS37B RGS10 ITGB3BP AP2M1 EGLN3 DKK2 GRAMD1A APLP2 ETS2 CAV1 CPXM1 PODXL2 SPRING1 ARRB1 TXNL4B ECE2 PSTPIP1 OXR1 TMEM256 ITPRIP SLC17A5 PDK1 SLC25A43 LGALSL YPEL5 KCNK6 SPMIP4 NDUFA2 PLPP1 SNX20 IER5L FEZ2 SASH3 HYI KIF5C SNX25 GLUL S100A5 ALG10 PTGIR FAR2 EXOSC5 ANAPC7 EMB AIMP2 KIAA1549 RCSD1 ACSL6 CRNKL1 SLC6A9 ANK1 SRD5A3 WASHC3 IFT56 HLA-F ZNF26 NCBP3 POLG ATP5MF-PTCD1 UBASH3A RAB13 CIBAR1 SH3GLB2 GIMAP5 LRRN3 SHB POU2AF1 PPT1 IFFO1 FDXR ALDH5A1 RHOH SLC41A1 TRMT1 NCDN FBXL18 PHEX TMSB10 LHFPL6 SLC9A1 STX1A RABGGTB AMH UBE2V2 ADA IFIT2 SMO HEXIM1 CERK VAPB IL1A SOX12 EID3 TFRC EHBP1L1 FAM222A S1PR1 COMMD1 LETMD1 MAP2K5 C12orf57 SLC35B4 HK2 NPRL3 DGKA SERP2 MTSS1 TAX1BP3 ENTR1 APOL2 GANAB AIMP1 ILF2 DDX60L EFCAB11 GNPNAT1 EXT1 FAM171A1 ZC3H3 APOO TRIM28 ZKSCAN4 ARID4B LFNG CDK5 AOC2 ZFP92 JAK3 CCDC74A MB21D2 RRAGC RNF11 R3HCC1 CSRNP1 PCCB PSAT1 SPOCK2 PDSS1 H2AX TUBB4B MTFR2 SSNA1 GNB1L CCDC152 CCNI NABP1 PAM WDFY4 GIMAP1 RPL36A GTF3C6 USF1 INPP1 ARHGEF5 NOL9 COL27A1 C1orf162 DNAJA3 ZNF75A ATP6V1E2 RBM4 FADS1 TK1 FOXRED2 TAF13 MPZL1 NBPF20 RNF19B KCND1 RBL2 GPR35 CIART CCNYL1 ELL SFXN3 AGL POMGNT2 PLAAT4 PARP11 MTA3 CPOX ATG4A GEM UFSP2 ST6GALNAC4 PLEKHA2 XPR1 TOX4 PPIA PITHD1 CHN1 CYP1B1 XIRP1 GYPC CBS KDM1A ZNF304 ADGRL1 GLB1 GPSM1 SPTY2D1 E2F8 CYSRT1 CUTC NDUFS6 STYX PRXL2A ABHD5 FBXO44 TMEM192 PRKCI TTLL3 SNX32 ABCF3 BMAL2 OS9 C1orf21 NUDT8 DBN1 QPRT URGCP-MRPS24 RASL11A H3-3A PPP1R3F EME2 HIC2 MRPL4 GGT1 TONSL IGSF3 WDR45 FLNA ST3GAL4 CSPG5 GPX1 COPG2 GGCX ABL2 CKB PLK2 CASP6 PFKM ZNF222 DNAJC9 ATPAF2 SLC2A4RG SHC4 H4C14 ATP5F1B TNIP1 REV1 TERF1 RNASEL MINPP1 LIMD2 CDR2L PRELID1 NAE1 TAF1C MED13L NELFCD TOLLIP ZNF644 CAST R3HDM1 BTN3A3 TMEM102 VEGFB PEX39 IKZF1 SPR SYNGR3 COA8 RNF145 SUPT5H ZNRD2 IKZF4 ZDHHC2 NAGPA C8orf88 LTBP4 MASP2 GTF2F1 SLC61A1 IER2 HARS2 EFNB1 TAF4 HACE1 BIVM KTI12 SERPINE2 DHRS7 B3GAT3 THOC3 CD52 KIF1B FCER1G RGCC PLOD1 TNFRSF9 MIX23 LANCL2 CTU2 HELLS FAM111B UHRF2 ZNF805 EPHX1 DDIT4 NUP93 DBF4B GRWD1 ERCC1 H2AC6 TMEM263 CHST1 ESS2 SEMA4F NR4A3 RELA ACBD4 PDK3 NUP37 PAQR6 LIMA1 SIPA1 SLA SPATA31C2 LAMA2 CMAS MBIP PHYKPL ANAPC11 UBE2Q1 KIAA0930 FCMR ZFP36L2 CNNM4 THG1L PHF19 VPS18 EMC10 G0S2 METTL5 ZNF92 WRAP53 MTFMT ARFGAP2 DUSP3 CD55 CTR9 CSRNP2 POFUT4 RYR1 SIMC1 GALR2 HCAR1 PERP SOCS1 PDRG1 IRF2BPL WHRN EXOSC1 MTR LEKR1 GOLIM4 GLYCTK PACSIN3 BATF UBR1 MLST8 CCDC125 ARHGAP4 MSRA MAPK13 PCED1B TUFT1 IRAK4 CDK20 ZNF549 EDC4 CLEC2D RHOT2 PHF2 MCOLN1 CYFIP1 SEC14L2 CEBPB ZNF473 MSRB1 TMPPE CD5 SRPRB H2BC21 IRF1 RPS6KA5 ISYNA1 SLC25A24 ARHGAP17 ANKMY1 TOB1 NPTX1 EIF3I UCP2 TMEM9 NDRG1 UQCC4 TFIP11 MBD6 WDR81 IMPA2 SELENOI MYL6 CD274 CLDND1 PIMREG TSPAN17 SLC16A1 SLC2A1 ZBTB9 LMO4 PRCP EEIG2 APBA3 CLTB ZNF718 TAF3 OGFRL1 IRF8 THEM5 G6PC3 TUFM PCK2 TMIGD2 SS18L1 PREX1 APOBEC3G UAP1L1 INTS3 SUGT1 HES6 NOS3 RGL2 ANXA2R CDIN1 MAPK11 GNL1 CD28 PAQR7 SCAMP1 CREB3L4 SATB1 KMT2B SAT1 ESD EBNA1BP2 CDKN1A SCAMP3 SAV1 PEF1 RIMKLA SLC5A3 ABHD10 ZNF44 TCEA3 MICU2 CMTM7 HNRNPR OGFR R3HDM2 GTF2I MAPK1 EIF4B TNFAIP3 NR4A2 CIDEB SLC39A7 BAG2 DCTN2 TESPA1 ATP6AP1 NAPA SLC4A1AP APOBEC3C PTCD2 SNRPD1 TBC1D5 PGGHG MRC2 RPS23 GTF3C1 CSGALNACT2 FGD1 ABI1 F5 LMCD1 C20orf96 DNLZ TRAFD1 MRTFB JUNB RASL10B COL6A2 BTG2 PLSCR3 SDHAF1 ROR1 PRR11 CXXC1 EGLN2 STIMATE-MUSTN1 NDUFS3 MAD2L2 IAH1 WRN NUB1 RELL2 LTAP1 SLC26A11 GDF11 SCG5 COMMD3 RBM42 GSDME SLC39A4 CCDC88B SEMA4A LAG3 IGSF8 CFAP53 ZMAT5 DARS1 CHPF CDK9 PRKAG1 CDKN3 STRIP2 TOR4A IRAK2 LARP7 RAI2 AGAP3 CCR7 CD79A PLEKHG4 FAM216A DYNC2LI1 CLPTM1L ECH1 DDX27 MPND TFR2 RNF138 RAB3A TMEM129 EBI3 C5orf34 BNIP3L PEX26 CXCL16 MCRIP1 SLC17A9 BUD23 PTP4A3 ZHX2 ZMIZ1 NDUFA10 SLC25A44 FKBP11 BCL2L12 RAB39B RIN3 DOCK3 AKAP10 LZTS2 HEBP1 DLG3 TNIP3 IL21R VSIR LIG4 ASTL GPRIN1 IFIT5 ZFP69B EMC3 ZNF14 MBLAC1 LTA CENPK CARD11 DTX2 KCNC3 CORO2A SPRYD7 ACP6 ZNF622 RCN1 TNFRSF10D REG4 KIF1C FLCN ECHDC3 GTF2B ZNF268 FSCN1 RAPGEF3 DOK3 PNKD CTSA APOBEC3F NEFH SP140 GPR180 LAMTOR3 CHST3 PLA2G15 MRPL32 TMEM87B ARRDC3 EIF2B2 CRYZL1 ZNF12 QTRT1 USP46 GUF1 MFSD2A NT5DC2 IL2 ZNHIT6 BNIP3 NXPE3 PHACTR2 VASP ESPL1 TIMM9

Column: pnas.2315363121.sd01.xlsx-72h-gene
Genes (603): ENO2 CHMP2A TJP2 CBR3 RASSF2 IRF9 ALDH5A1 ATF4 TNFSF10 PGK1 TAP1 ETFB RRP12 PLTP CLCN2 CEACAM21 RYBP IRF1 SEL1L3 SOX12 ACBD4 TYSND1 ZNF44 PARP14 CASP4 CKAP4 CMPK2 RALGAPA2 GGCX MRPL23 S1PR1 AGAP3 G0S2 CUEDC2 CD79A ASIC1 AARS1 BMF TBC1D10C CD109 GYPC HPCAL1 ASB13 RAC3 BABAM2 RPP25L FLT1 NUDT18 TRAFD1 BLZF1 ANAPC16 C3orf38 ZNFX1 NBL1 EPOR CSPG5 SH3BP5 RC3H1 DBN1 NMB ACADS TRIM69 HCAR1 IAH1 SPR DPM3 PIF1 PIM2 SATB1 TSKU HPRT1 GPHRB BLVRB CSGALNACT2 ANXA2R RRM2B FOXP1 NUB1 MRPL30 RTP4 GMPR2 REG4 COMMD10 ASCL2 RREB1 HEBP1 HUS1 FUNDC2 SNPH APLP2 CXXC1 HAGHL PYCARD VPS13D B4GAT1 SORD XYLT2 RBBP5 TMEM223 FCGRT CEL ANKLE1 MYG1 FAH UQCC2 RO60 SERTAD1 CENPE BCKDK NPM3 MAMLD1 TFB1M PSPH SLC27A5 XAF1 SPON1 SLC17A9 MPI HADH NUDT8 LYL1 CORO1B PSMD2 H4C15 CHCHD6 HIVEP3 SCMH1 PCK2 PCYT2 WRN PCBD1 QPRT UBFD1 TXNL4B CORO1A PGLS ACY1 RASEF LRP8 STX16 DTX3L FBXO32 MEOX1 SNTA1 CYB5R2 FUOM STAU2 CXCL10 FASLG MX2 TMEM9 TMEM150A ADARB2 RDH10 CRIP1 AIF1 EVA1B TMEM141 H2BC21 ZFAND1 TPRG1 COL6A3 H2BC12L SALL2 SRGN PFKM CH25H NAA38 FAHD2A SAP30 RAB33A FBXL16 MAP7 ANO7 ROBO1 RAPH1 RUNX2 PPM1D MACROH2A2 DHX32 PHLDA3 APOL2 SFT2D2 NT5DC1 S100A4 DNAJC17 IFIT5 TNFSF4 EIF4G3 H1-0 CASP7 FBXO4 CCDC106 SIT1 PHLDA2 CCDC61 GLB1L2 ARHGAP25 NEFH SAFB2 NME3 MAST1 TMEM256 LRRC57 TNFRSF10B PLSCR3 RAB39B ZNF79 RPL3 PLXNB1 COL8A2 MORN4 SKAP1 PRSS21 GFOD1 PLAAT4 GFM2 KPNA1 CYP1B1 ERI3 COMMD1 PARP12 SLX1A DTD1 TMCC2 NPHP4 MCAM ERCC5 BIRC3 RRAD TMEM231 MUC1 CLIC5 FECH ENO3 VEGFB SERPINI1 CFAP36 PERP CTSH ECI2 ELP4 SNRPN SETD7 ZNF438 ACSL5 GLB1 RPP40 GPR35 H2AC6 CEP170B CHPF PARVB PIK3CG KCNC3 RNF19B CUTC AK4 TMEM200B GPR68 NLGN2 TRIM25 IL3RA LTBP3 TET3 LRRC75B METRN CCDC74A JAG2 APEH LTBP4 LYPD3 TMC8 ZC3HAV1 ZBTB17 IGFBP2 CGREF1 NPEPL1 KATNB1 CDKN1A CTPS2 AMH GAMT HDDC3 PLAC8 QPCTL UXT TMEM204 GNB1L BRWD3 NAPA EIF5 TP53I3 ZMAT3 GBP4 APOD HECTD2 MAPK12 ASNS ATP2A3 CMAS IFIT3 KIF5C PCBP4 RETREG1 LAP3 SLC16A2 RELL2 FGFBP2 RIMKLA GSTM2 MELTF ACACB HERC5 CARD9 GPT2 GALK1 GCA EPS8L2 HEMK1 EPHA2 BIVM-ERCC5 CDR2L STN1 C20orf96 ABHD5 FADS2 FLVCR2 ATXN10 BBC3 SLC16A3 DNLZ AHCYL2 IGSF8 SESN1 STAT2 TBC1D16 PCBP3 EEFSEC FAS FTL CYFIP1 ZNF75A TAF9B ISG20 FAM241A VEGFA TDRD7 LRIG1 ALDH7A1 GCAT CERK RPS23 KCNQ1 USF1 TRIAP1 TNFRSF10D SHF CA9 MYEF2 APLP1 RPS18 ETS2 MXD4 FLCN TMIGD2 ABCB8 TTC9 SYNGR3 MGST2 CHST1 NNAT BNIP3 STC2 SEPTIN9 FDXR NT5E TASL ABCA3 TAF15 SLC25A51 FKBP11 OASL SP140L ECI1 ABI1 DOCK3 WDR4 SMPD1 ETV4 RPS27L PDE4A SAPCD2 IMPA2 ENTREP3 EGLN3 EFNB1 DRAM1 MAP3K14 COL27A1 RAB43 DOK1 DCTN2 TTC39C MACO1 ANKRD9 DDIT4 DNAJA1 PEMT LTB SV2A CIDEB ZNF395 TMEM123 KISS1R LPCAT4 TOR4A TAC1 TM6SF1 PDE7A EEF2KMT LRRN3 ENG CD79B PLEK NPDC1 WDFY4 PHGDH NMI PFKL HLTF CLEC2B DDX49 ASTL ZNF695 HERC6 ZNF530 KHK SULT1A1 VRK1 MDM2 PLD3 HEXIM1 HDC FHIT ABTB2 IL13 EPSTI1 WDR54 GBP5 PLCD1 TRAF3IP2 LBH IL10RA BCAT1 CBS RIGI CRTAP OTUD4 PAQR6 AEN NOS3 IFIT1 OSBPL3 NPW LST1 H1-2 ARHGAP26 ASL MATK ETV7 PML POLE4 RSAD2 APOL6 RRAGC CFDP1 GALNT18 IL26 MTLN APRT PGM1 STAT5B DIAPH2 PIGF BCL2L11 TGM5 ILDR2 STK16 FCRL4 COL18A1 ABAT B3GNT9 MACROD1 MGMT VLDLR TEAD4 PLIN2 HELZ2 ARID2 SLC43A1 PYCR1 PAICS SAT1 FGF11 ATP6V1A UTP25 CD4 VPS37B PTOV1 CREBBP NUDT3 LMTK2 BTBD2 IFIT2 ARID5A CCNH H4C9 CABLES1 CSF1 MARCHF9 PLK2 CXCL16 DNMT3B GPR55 PLSCR1 CTXN1 TMEM65 BIN1 ALDOC XIRP1 HEMK2 TP53INP1 CXCL9 NEIL3 COL7A1 SLC16A5 PODXL2 FAR2 MAP4K4 TPM2 NIPSNAP1 CXCR5 JAZF1 TLCD3A STK4 STX1A ARC ESD EME2 PNMA1 DHRS7 TWSG1 SERPINE1 RAC2 DDX60L ATP6V0A1 PFDN6 SAMD9L MYADM UAP1L1 SERPINB6 KLHL21 ISYNA1 NT5C IL2RA ZNF831 CPNE7 DHRS4L2 ACOT9 GPR87 SCRN2 LIPE CD68 OGG1 CMTM8 PBK PRDM1 MTHFD1 SLC39A4 RNPEPL1 RPL36A LARP1B SP110 ANO10 IRF7 MTERF2 LY75 PRDX2 DUSP5 RASA4 NHERF2 USP18 TMIE AOC2 PACS1 ZACN MAML2 MYO1B TCFL5 EFR3A ZCCHC14 PPFIA3
